Gene lists read by software from the paper's tables and supplementary files (Rummagene). Names were converted to human gene symbols, whatever the organism studied; row order is not kept.

Genes (8): SUV39H2, CBX7, SETDB1, BCL6, RING1, CBX8, KAT5, CBX2
Column: FEB2-598-2788.nxml-Table_2-Drug_target

Paper: PMC11586599
